Paper: PMC9095731 (part 3 of 3)
Source: Rummagene, which extracts columns of genes from supplementary tables. Genes are given as human symbols even where the study used another organism, and not in the table's order.

Column: LSA-2022-01405_Supplementary_Data_1.xlsx-HC_vs_VP-ID
Genes (1860): PSMC4, BPNT1, NUBP2, KDM6A, NGDN, AHSA1, PFKL, TMEM131L, B3GNT9, HAGHL, BTRC, TNFSF12, FRYL, ANKRD13D, ARID2, SLC43A1, MED13, DMAC2, ANAPC11, BCAP31, FES, TMEM223, TIAL1, PLEKHM3, CBLB, MON1A, YPEL2, UQCR10, QNG1, SH3TC2, RBMXL1, KDM5B, GPSM1, YTHDC1, TCEAL1, CFAP298, PDS5B, SLC23A2, ZBED1, LYPLA2, GNA11, C18orf21, BTAF1, RNF187, APOBR, FBXW7, NOL11, ZNF282, KHNYN, GRAMD4, CCDC14, GAREM2, VPS33B, USP5, PHF7, GRN, NAALADL1, FAM76A, SPNS3, ASF1B, LRRC40, MVK, AUTS2, COQ8B, TARDBP, DYNC1LI2, PGAM5, GIT1, TUT4, PRKCQ, RFC1, GTF2E1, DAB2IP, EIPR1, C1S, DNAJB14, UBE2T, CEP19, MTRR, CPLX1, NDUFV2, MKS1, MRPL23, PRPSAP1, GON4L, EHD1, MTG2, ARHGEF2, AFF1, TMEM150B, UTP20, LRRC37B, RPS6KA1, NKAP, TSNARE1, FBXO3, CENPQ, ANTKMT, TMX2, TCP11L2, ANKRD17, HSCB, FBXO21, RPP25L, PPIL4, SYNGR2, PWP2, BROX, CHD8, MACROH2A2, CCNT2, CSF1R, STIP1, MCRIP1, SLC25A28, DNAJC5, DHX8, GSK3A, RTL8C, SEPSECS, GIGYF2, JMJD1C, SAMSN1, TRMO, YIPF2, RORC, LRP10, FRMD3, MRPS18B, ICAM4, TOB2, JPT2, PPP2R1A, ATP11C, PAQR4, ZNF451, EVA1B, NSL1, RAB3GAP2, ALG9, CD82, SLC25A25, DCAF16, RLF, EXOSC9, MAP2K2, OSBP, POLR2L, NECAP1, CREBBP, MRPL51, DOCK2, DBF4, BCL2L13, LAMTOR2, KPNA6, WDR13, ZNF706, MRPS31, C8orf76, SMARCD1, FAM8A1, FNDC3A, BLTP1, ZER1, EAF2, BAD, ARHGAP30, AP3D1, NUDT9, PYGO2, TOR2A, CWF19L1, SAP130, CEP85L, IMPG2, ITGB2, SEC24C, PIAS2, MBNL1, HCK, CYB561D2, DHRS7B, ZDHHC23, RNF31, PPP4R3A, GPR107, RGS19, SCIMP, GTF3C4, PARP1, TPRA1, ARHGAP8, EXOSC5, RALGAPA1, REXO4, TENT4B, TMEM101, DCXR, SLC25A11, CDC42SE1, NELFB, GIMAP4, DGCR2, MRPS26, SEMA4B, CHMP1A, MIEF1, NPIPB11, MED6, DDAH2, MCRS1, UPK3A, ENTPD4, MFNG, NAA25, ATG14, PSMD11, CPLANE2, MCOLN3, DHX15, POLD3, PRDM10, PCK2, SLC19A1, MRPL15, TRAPPC2, INO80, TRAF6, WTAP, GNE, MTCP1, DDX42, UBAP2L, SLX9, MT1F, RPA3, RNF115, NDUFB7, ANGEL2, TMT1A, FBXL15, DOK1, KRTCAP2, KLHDC2, ARFRP1, CEMIP2, NAA35, SEC31B, UNC45A, VKORC1, IQCE, FSCN1, GAS2L3, LIME1, RBSN, LUC7L3, SDHAF3, ZKSCAN2, KIAA2013, MGAT1, ZKSCAN7, POLR3H, IL20RB, POLR3K, CAPN1, TTYH2, DDX49, ARHGEF12, SEC61A2, DTYMK, PDCD1, TMEM109, RAE1, C1orf52, CYP24A1, NKRF, MBTD1, EPS8L2, DPM3, SUPT7L, HNRNPA3, SLTM, DNPH1, SLC25A36, TAF10, MMADHC, CHCHD10, DMTF1, CARD6, NKTR, LRRC41, MRTFA, TENT4A, KLHL20, FBXL14, SARAF, DUSP23, LPIN2, TTLL12, SLC25A13, UPF2, DRAP1, RBM34, ZBTB11, AKR7A2, CD47, C14orf119, RSKR, ATP5F1D, TOLLIP, CTBP2, ALDH6A1, BECN1, USP48, XPNPEP3, RUFY3, SLC35B3, PSEN2, TEX264, MAK16, ERG28, EIF2AK3, ZNF483, KAT7, APOBEC3G, TTC5, MBD3, ZNF410, LILRA1, TRAPPC10, ELMO2, DEXI, COG4, PROSER1, EDA, ZNF213, CHMP4A, PANK4, R3HDM2, YTHDC2, GIMAP1, DDX24, G2E3, MGMT, PEPD, RNF38, ISG15, ZCCHC4, CENPM, CRYBG1, DHX9, KLF7, RANBP2, CEBPG, FYB1, NUP98, MOSPD3, TTYH3, RGS14, PSMD6, HIVEP1, GBF1, CIRSR, ITPKC, TP53BP2, MINDY3, PRPF6, AJM1, BBOF1, SSH2, BRWD3, POLL, IDH2, KDM7A, WDR18, PSMA6, SNRPA1, CCR5, TMED1, PARS2, GOLGB1, CHD7, SPNS2, ZPR1, GLYR1, PDXK, AMACR, PATL1, DNAJB6, EVI5L, HS3ST3A1, SIX5, PAXBP1, SMARCB1, LAIR1, PHF10, SOWAHD, TPP2, CFH, CENPB, UBE2V1, INTS12, XYLT1, ERO1B, ZNF432, CHRNB1, TECR, FKTN, SPATA13, GSAP, FAF2, WDR48, KRABD4, GNAI2, SLC25A22, LMTK2, ZNF710, USP7, KCTD5, CDYL2, ASB7, LRFN1, ATP6V1H, EFHC1, DENND4A, UTP4, SPSB2, FOXJ3, IPO5, LRCH1, ATF6B, LGALS1, UBR3, PRSS36, TIMMDC1, VCPIP1, ZBTB43, SLC20A1, PITPNM1, ERMN, MED23, TNS1, PYROXD1, ADAT2, VPS72, BCLAF1, HPCAL1, TWF2, CYB561A3, CDK12, ZKSCAN8, RNF19A, ZNF875, TMEM214, GPSM2, SSNA1, TIMM17A, DICER1, SCAF11, RHOC, BSG, PLEKHJ1, ZNF786, PDE8A, SLC29A3, FAM133B, PACSIN1, ZBTB22, GGNBP2, SPRYD3, TP53, SF1, MLST8, USP16, SLC25A16, SCAF4, ZBTB24, KANSL3, DCAF8, DNAAF2, KIF18B, CASP8, TXNRD2, TPRN, MCM5, PTBP2, TADA1, CAND1, NADK, PPCDC, MDM4, PKN1, RALGAPB, ATR, DDX5, THOC1, CHD2, WBP1L, MKKS, VTI1A, SENP3, TSPAN31, SIGMAR1, RAI1, ASH1L, GSDME, KDM5D, FKBP8, CALHM2, NHLRC4, AP3S2, YES1, PHC3, EMC8, AP1G1, NCOA2, MSL3, RIOK3, RNPC3, WRN, EML4, ZNF639, UFSP2, TYW5, PDHB, SBF1, PODXL2, SEC24B, SLC25A30, LAT2, PRP4K, PGM3, SLC8A3, OSER1, MGA, HAUS3, ALDH4A1, ELK4, NECAP2, GOLT1B, RINL, GBP5, MAP4K3, BRD7, RFT1, LRRC61, SGTA, TMEM250, KLHDC3, GAPVD1, IL2RB, SGTB, UFD1, METTL13, BCL2L12, QRICH1, SHISA5, FAM89B, CEP350, ZNF12, NCBP3, ARMC7, SELPLG, ZGRF1, UBR2, TSSC4, FASTKD2, STX17, SFXN1, RNASEL, SMARCAL1, EXOSC10, TCP1, ECH1, SRSF11, INF2, UCN, NUP107, CEP43, TRERF1, USP47, RASSF7, GPBP1, USP3, DNAJC2, BCL7C, KDM3B, NAF1, SFPQ, KPNA5, ASH2L, WDR19, MED20, CARD9, PPP1R9B, ZNF593, HBB, MRPL54, NLRP6, KPNA1, PNPO, PSMB10, INO80D, IL27RA, TOMM5, ENG, GATD3, KLF2, RNPEPL1, ISOC2, RALY, JMY, PLCL1, MID1IP1, CERK, CISD3, DOT1L, RBM17, SH2D3C, BORCS6, B4GALNT3, ZFR2, PYM1, RTCA, MRPL27, RGS3, TMED4, HBP1, PTCD3, NHERF1, SAMD8, TSSK4, ZW10, DYNC2H1, PIAS1, RWDD2B, TMCO4, TMEM229B, MSH6, COA3, PKD1L3, ZNF2, ST3GAL2, ZDHHC12, HARS2, TRIM68, RNF114, UBXN7, DCAF1, BBC3, TPR, C19orf25, KPNB1, ENDOG, RFXANK, METTL25B, KDM1A, DCP1A, USF3, DYNLL1, HIPK1, RFX3, ZCCHC24, IGSF6, RAPGEF2, ZNF197, NR2C1, TESK1, SLC10A3, ZNF292, PRMT3, POGZ, NOL9, PARP6, GON7, SLC27A4, FLYWCH2, MIER1, JPT1, NBPF12, TFEB, SPTSSB, EMC10, AARSD1, TOR1AIP2, TJP2, ZBTB42, DNAJC19, RNF10, RAB10, SLC38A10, HNRNPH1, MIS18A, GCSAML, NDUFB6, TRIOBP, PSKH1, NSD1, PUM1, H1-4, NR4A1, ZNF121, AK2, FHIP2A, SMUG1, MINPP1, FRMD8, ARFGEF2, AP4B1, CD81, TCERG1, HSPBP1, FAM13A, BAIAP2, CCDC191, NR1D2, CASP6, GRIK4, HSPA9, HECTD1, NMT1, MAGED2, GATD1, PRR5, LBH, MYO18B, PINK1, LFNG, DVL1, LSM10, PRMT1, CEBPZ, DCAF7, KIF27, ADAM15, ERVK3-1, PSME4, TAF1, TCL1A, DDX52, KLHL24, PAN2, PNN, RPS28, AHDC1, FAM234A, KDM2A, NUP153, ASMTL, CHD1, ELAVL1, HNRNPL, EPHB3, ALG1, ABCC2, TNIK, DAPK3, PEX16, MRPL28, ZNF653, CCDC61, KAT6B, CPSF1, ACADM, CDPF1, IFRD2, ACTN4, CTDSP1, ZNF3, MPST, PCYT1A, PFDN6, FAAP100, GADD45GIP1, TNFRSF1B, GPKOW, STRADA, RASA2, TLN2, TMEM216, PRADC1, AIFM1, KRR1, PARP8, PPP1R26, HGH1, SELENOP, HOXB4, WHAMM, ACP2, PARP10, SPN, DCAF12, FNDC10, FBXO32, PUF60, BAZ2A, GALK1, CS, TMF1, RGPD2, COQ9, TIMCC, MARCHF6, OAS1, LCOR, LIN52, DYNLT1, ANKHD1, FLI1, AQR, TNRC6A, SLC35A4, CD300A, GIPC1, ZNF296, GOLPH3L, CPTP, SGO2, LMAN2L, MRPL9, PABIR2, WNT16, PPM1A, SMCR8, HS6ST1, SNAP47, KEAP1, GPCPD1, RNMT, INTS15, CDK5RAP2, PKN2, RSF1, CLK4, MCM3, HDAC8, EFNB1, IRF9, RABGAP1, SLC38A12, TTC32, UBAP1L, GNPTG, ANAPC4, AKT1, OGDH, RPL26L1, GBP2, ECHS1, ZNG1C, MTX3, TRAPPC3, TMEM39A, ALKBH7, SFT2D2, EWSR1, TMEM41A, ZNRF1, PSMD12, PRPF38B, ZBTB5, JMJD4, RSRC2, PRPSAP2, ZNF587B, RYR1, CYLD, HPF1, ZNF428, ZNF207, MICOS10, ANKRD10, MYO1F, VPS13B, COPE, SEC22C, ORAI3, RUVBL2, APOL6, RITA1, LRRC3, PIGP, ZNF562, DHRS9, ARIH1, EMC2, EDF1, NAA16, PCCB, PRDM4, ATG101, TSEN34, COTL1, PCNA, ZBTB26, PYCR3, LXN, TSR1, ARHGAP22, PWWP2B, PARD6A, PLD4, NHERF2, CDC42EP1, ADNP2, RINT1, MRPL57, CHST15, PPTC7, GPR108, KNTC1, FAM174C, IGF2R, G6PD, SRSF2, SMN1, DCTPP1, CNN2, LIMK1, ZNF766, EIF2B5, RAB40C, WDR43, HYAL2, FANCE, COPB1, SLC5A6, MAF1, AKR1B1, MAP3K11, TUBG1, NAPB, CENATAC, ASL, PPP1R10, TBL3, STRAP, CCNT1, FGD2, TRMT112, NMNAT1, GSDMD, TRAPPC6A, THUMPD2, SNIP1, CRNKL1, PPP1R3B, RBPJ, TRIM39, MKLN1, CCDC194, BACC1, NUFIP2, UBN1, AP1M1, ZNF417, ZNF484, OPRL1, USP24, HNRNPH3, C3orf62, PLVAP, SLC4A2, M6PR, CDK16, B3GNT8, ARHGAP27, ALS2, DLST, UGDH, BCLAF3, LSP1, ZBTB7B, HLA-F, CTSG, SLC1A5, DAG1, CPSF2, BANF1, TTLL7, DOLPP1, TAF12, SCO1, PEX13, SIPA1, RPP40, PTPRN2, RALBP1, LIPE, ADRM1, CSDE1, DHCR24, LMNB2, LACTB2, MKRN1, IFIT1B, OGFOD3, NR1H3, SAPCD1, TSC22D4, ICAM2, FCHO2, CCDC28B, ARL2, SLC2A8, MDH2, FAM91A1, TOR4A, DIS3, KIFC1, AQP3, ZNF524, STOML1, DDX20, CACUL1, COA5, ZNF700, CHD3, RIMBP3, PHF23, POLR2E, RELCH, TRPV2, PREB, KIAA0930, B4GALT4, MED17, HES6, PDCD4, ATP2A2, CDK17, CTBP1, ATOSA, ISCU, POLR1C, POLR1G, ATXN1L, PHRF1, SRSF10, CDK2AP2, NT5C, ANKRD28, ZNF275, UBE2H, SRRD, NDUFAF1, FBXW5, RRN3, CCNJ, HNRNPA1, C1orf174, EDRF1, NCDN, NTHL1, PSMC6, SURF2, SLC25A3, TMEM102, LSM14B, CELF2, CNOT2, FAM76B, GNB1L, C11orf24, MTRF1, EPB41L4A, CHMP1B, TRIM38, DAXX, EIF4A1, NACC1, SHMT2, COIL, STIM2, HDGFL2, ODAD4, RBM39, NFATC2IP, AP1S1, SUPT6H, FUBP1, SMCO4, FZD2, AGTRAP, TLR10, GTSF1, C17orf100, CSK, RBBP6, CBX8, FNBP4, NUP155, CHID1, FAM120C, OLFM2, JUNB, LETMD1, H1-10, ADAP1, ZNF841, PPM1F, DFFA, TBC1D22A, DDX39B, KBTBD2, TIGD7, LANCL3, THADA, PHF8, MRPS11, NONO, SNAPC2, ASPSCR1, POP7, CNIH2, MRPS34, CCNL1, TBC1D10B, SMIM30, CHST14, ROPN1L, SNW1, MPG, BATF, ASCC3, MED11, TMEM41B, AURKAIP1, TAF2, HMOX2, ZNF8, MRPL18, EMILIN1, RPUSD3, GPN3, PHF3, ZDHHC17, CHCHD5, PELI1, PGAP6, ZNF74, SMARCE1, SECISBP2, METTL6, SETD2, IFRD1, INTS6L, HSF2, CRBN, DTX2, PHB1, HMGXB4, ZMAT5, PRDX5, ESRRA, HNRNPU, SRSF6, ZFP64, PRPF40A, CUL3, STK32C, CYSLTR1, GSTP1, DGCR6L, HDAC5, TFCP2L1, CD59, RASA1, AFF4, CDT1, MAP4K4, ECPAS, YLPM1, DOK2, NDST2, MRPS28, SMG7, CDK8, ZNF605, MRPS18A, NPDC1, SRSF4, ZBTB18, SSBP4, CYC1, C1orf50, ELOB, RDH14, ZXDC, FAM168A, RARS1, CHPF2, TADA3, USP30, HIKESHI, ZNF211, CYREN, IRF7, THAP8, SETD5, DDX17, HCAR2, FOXK2, SLU7, SLC35C1, LAGE3, B3GALT6, BID, EIF6, SUN2, THAP4, ARID3A, ALKBH6, BPTF, MMP15, KCNAB3, ANKRD44, ITSN2, JOSD2, FUS, PRRC2C, TMEM140, ZNF526, TBC1D15, EEF1AKMT4, LSM2, FKBP7, CSTB, XYLT2, AKAP13, ZFP37, RPRD1A, POLR3G, PDLIM2, FBXO7, SLC29A4, SPATA2L, NCBP1, MED14, EIF1AD, IKZF5, ZSCAN32, MARK2, VPS33A, CDIP1, MLC1, ZMAT1, ARMC6, ZSWIM5, PDIK1L, RICTOR, CFAP45, NAA10, RNH1, PNISR, IRF2BP1, CHMP6, OPLAH, HRAS, RPL36, HPS6, KATNB1, ARL11, CYB5B, RFC2, CHRNA10, UNC93B1, SMIM29, NME6, RTP5, UTP15, PRPF8, RBM4, AGPAT2, CD8B2, IRF2, ABHD14A, CISD1, ZNF665, ARHGAP12, APEH, OPA3, KCNN4, TNS4, PTPA, SLMAP, CLN6, LIMS2, ZNF26, YOD1, HSPA1A, ANKLE2, PLOD3, PYCARD, NSD3, PPP1R12A, REV1, LMTK1, DPY30, NPIPA1, HEATR5B, STAT4, UBE2J2, TSC1, ZNF655, SNX13, SP140L, ADORA2A, ZC3H7A, BOLA2B, ADCK2, LRP3, PTBP1, PKMYT1, PLXNB2, TACO1, DNAL4, COMTD1, CCDC102A, PPM1B, ARAP1, MBIP, MRPL32, SPIB, RUVBL1, ANKRD22, SIPA1L1, UBL7, UBE2S, PHIP, TXNDC12, TMA16, TRA2A, WBP11, MTR, RPL36A, MXI1, EBNA1BP2, RNF103, GPBAR1, UBXN4, MARK3, RENBP, ICE1, XPNPEP1, PCMT1, TVP23C, ATP2B1, GSPT1, TIGD5, ARRDC4, RMC1, TIPE2, PSMG3, PRMT5, PMPCB, LRIF1, MPLKIP, GIN1, ZSCAN25, TSPO, SLC16A13, RPL17, DHX36, SFMBT1, PUSL1, DDX47, UQCC4, CES4A, COG1, TMEM187, ZC3H15, TIMM13, YIF1A, RBM48, MED16, LONP2, ZXDB, LUC7L2, IGFBP4, PHETA1, PSMD7, ABI3, ZBTB39, TNFRSF1A, EIF4EBP1, TAF11, SMARCA2, CD300C, BRD3OS, TRIM8, GNRH1, SDHAF1, SPNS1, HNRNPF, MESD, CLIC3, CNOT9, PET100, BMAL1, RBM25, MRTFB, ZNF529, PLD3, MRPL34, PIP4P1, ZNF613, COMT, OTULIN, SPSB1, WDR36, NUP62, PRKAB2, RPAIN, CXCR6, TRUB2, LPXN, TAPBPL, MT1X, KCTD2, SMURF1, ILF2, ZMYM2, IL31RA, ACO2, DLG1, NINJ2, USPL1, CUEDC2, STK40, ZNF18, FLOT2, CD200R1, PPP6R3, SENP5, TMEM208, RIN3, WDFY2, TTBK2, ACLY, POU2F1, PDGFB, AAK1, RMP64, SCRIB, PRPF19, TNFAIP6, ANXA6, MAP4K5, ANKRA2, PFKP, GZMM, ASB8, TRIM33, OGT, DKC1, POFUT1, CELF1, SLC33A2, HYPK, SAC3D1, NUDT1, NCKAP5L, VSIR, TCAF2, USP42, CDIPT, NDUFAF5, CDK5RAP3, ALG11, AKAP9, SF3B1, CDS2, PTPN6, ZNF696, SP3, RXRA, SHARPIN, SPAG9, PNMA1, USP38, ZNF787, PDK2, SNAPIN, LCK, TMEM129, KDM4B, PRPF39, NOL4L, VPS39, RAC2, CCDC93, MPHOSPH10, SCAF8, LYL1, CA1, ZNF646, SLC43A2, C5orf24, ARMC5, COA4, SLC25A19, AAMP, BOK, TMEM115, ZMYND8, SUPV3L1, TACC3, ZNF136, PARP15, RAB4B, DPM2, APBB2, CBLL1, UBTD1, RNF40, VASP, ZNF800, RPP21, ERCC6, DDHD1, MTMR3, LRRC14, ARV1, SECISBP2L, TRAF7, TXN2, CD27, ATF7, AP3B2, NIPBL, CIMAP3, TXNIP, ABCD1, SIRT1, PCYT2, NUP54, TMEM183A, ARMCX4, GOLGA8B, NCOA3, SLC66A2, SLC25A1, ADAM8, UHRF2, INIP, SRP68, XPO7, ZNRD2, CX3CR1, SRRM1, ASGR1, NSDHL, MRPL41, TASOR2, SLC16A3, TRIM13, ZNF672, THUMPD3, RPA2, SLC11A2, LIMA1, THEM6, IST1, ORMDL1, ABHD8, CROCC2, SMCHD1, SCAMP2, S1PR4, RABGGTB, ECI1, GRK6, NDUFA8, GYS1, ZNF326, HMBOX1, GALE, BOP1, USP9X, CYBC1, SREK1, SERPINF2, CASC3, SCML1, PCGF5, RPRD1B, PGBD2, TSR3, XRN1, MAPK8, NME3, SIRAL1, PAFAH1B3, TMEM205, MVB12A, RHOBTB1, BRWD1, EED, GORAB, CCDC68, FNIP1, DNAJC27, HEATR1, USP9Y, CES2, RPP25, ZNF668, TNRC6B, CDK4, TERF2IP, ZNF736, TNFRSF8, SPHK2, PABPN1, MED18, SLC29A1, POR, NUP133, HMGCL, ZFP91, RECQL, AREL1, GET3, METTL5, ASAP2, PCLAF, C8orf82, USP8, CEBPE, CORO1A, CDC34, RPUSD1, PGP, ANKHD1-EIF4EBP3, ARHGEF10L, OCIAD1, OLIG1, RAB11FIP2, UBR1, POLR2F, ROMO1, STK11, CEP95, MRPL43, PRDM2, LMAN2, B3GALT4, PRPF3, DYRK1B, CETN3, DNAJA2, AFG3L2, ARHGAP21, MNDA, DSTYK, EEFSEC, CTDP1, HSF1, GSDMB, ZNF628, ATP13A2, GPS1, BTBD2, BBS2, C12orf43, LTK, FBLN2, PAQR8, PCNX1, PFKFB2, RAD54L2, RBM42, TTLL3, AP3M2, BAZ2B, SMC3, RBM26, LRIG2, PAOX, DLK2, TBCD, GJC2, PHF21A, UQCC3, VCPKMT, KCTD17, RAB14, FAM43A, NLRX1, MED29, CLPTM1L, MAEA, FYRD1, OGA, SDF2L1, FBXO11, ZNFX1, NOC4L, ZBTB46, SACK1G, OTUD4, RAF1, GHDC, CMTM1, EIF1B, DDIAS, EBLN2, CRYZL1, HNRNPM, TMEM138, KCTD21, BRAF, KLHL2, GNL3, SAR1A, ARMC8, LATS1, SLC43A3, TNKS, GNB2, YIPF4, MIER3, OCEL1, ECSIT, G6PC3, SENP2, ZRANB2, ZNF317, CUL5, APEX2, DCTN6, TTC9C, ASXL1, ZFC3H1, ZNF358, SKA2, DYRK4, NUDCD1, CAPRIN2, ACD, MAN2B2, LTV1, TMEM120A, CNOT1, PSMB9, CD14, MAT2B, ANKFY1, ING4, SNX8, CCDC121, KLF3, HS1BP3, EZH1, USP14, PRKAA1, MRPS12, AIMP1, CCM2, ICAM3, ABL2, TTC1, ZNF469, DDX19A, ISCA1, CLIP1, ANKRD34B, MSRB1, SDHAF4, PALS1, SCAND1, AGAP2, TPH1, AGFG2, ZNF688, REL, UQCR11, MBD5, RPS17, MXD4, UBR5, IMP3, TACC1, RHOF, HAGH, TMEM222, SIT1, LPP, FKBP11, ESPNL, FUT7, MRPS6, CCAR1, C19orf47, FAHD1, APOBEC3C, USP12, PRDX2, MPND, RNF5, BLVRB, CCDC22, MED13L, NOP58, YY1, TMBIM4, TP53INP1, CDK2, UNC13D, CHLSN, LLGL1, NUDT18, RNF125, CD79B, ILKAP, DTD2, CCDC97, HEATR6, KLF10, TAF9, FBXO38, SLC52A2, AFMID, KDM3A, CHCHD4, ACOT13, GOT1, LY6G5B, MTURN, PPP1CA, ALG10B, CLASP1, FARSA, GATB, ZNF337, POLR3E, TPGS1, CCDC142, WDR26, H2AX, DPP3, CCDC85B, ITPK1, POLR3F, PMVK, SEMA6B, MGAT4A, SDF4, SON, CORO1B, PAN3, CCR3, LRRC45, ZBTB3, ALDH1B1, ELF2, CHST2

Column: LSA-2022-01405_Supplementary_Data_1.xlsx-HC_vs_VP-GeneName
Genes (1859): SIPA1, RASSF7, ORMDL1, MLC1, RICTOR, SLC35C1, GPSM2, EMC10, CD81, ZBTB18, LBH, ELMO2, MRPS18B, REXO4, NKTR, IFRD1, THUMPD2, DFFA, GZMM, APEH, ZNF766, UBR5, SHARPIN, ANKRD34B, TRIM13, CD59, MSRB1, DYRK4, KCNN4, GIPC1, NR4A1, AIFM1, CRNKL1, ZNF529, C1S, MPG, GET3, HAUS3, C8orf76, PRDM4, ENG, CHCHD4, LIMK1, SLTM, POLR3H, IFRD2, ZDHHC17, GPBAR1, RHOF, FAM234A, PDGFB, DNPH1, DPP3, ODAD4, TEX264, NHERF2, IFIT1B, UQCC4, KDM6A, EIF2B5, ZNF428, KDM3A, GPR107, INO80, CREBBP, PPP1R9B, CRYBG1, CES2, EFHC1, DNAJC5, YIPF4, CDK4, PRMT1, ATXN1L, SMARCA2, TPGS1, MMP15, TMEM138, PRRC2C, SNX8, NR1H3, TNFRSF1B, MTRR, BTRC, NUDT9, PITPNM1, ZBTB22, TERF2IP, SPATA13, SLC23A2, SERPINF2, GON4L, PHF7, FAM168A, FAM76A, GPCPD1, WDR13, KCTD17, TTC32, IMP3, YPEL2, TESK1, LMTK2, BBOF1, SPIB, RANBP2, TIGD7, MSH6, CENPB, WDR19, LRFN1, AP4B1, HSF2, VPS13B, RPL36A, ZFP91, PSKH1, GOLT1B, TACO1, ZNF800, GRIK4, ACD, MRPS31, MIER3, TOB2, ITSN2, EXOSC5, TAF9, GTSF1, NECAP2, G2E3, CES4A, SMC3, SPNS3, ADNP2, ANKRD44, SLC43A1, SPATA2L, FANCE, LFNG, SSBP4, LIMA1, LONP2, NGDN, KLHL2, SIRT1, CDK2AP2, SCAF11, C18orf21, SRSF6, DMAC2, LMAN2, POLR3E, UBE2H, UBE2S, IPO5, SLMAP, THAP4, TCP1, PRDM2, ZPR1, CMTM1, AKAP13, CENATAC, MAPK8, R3HDM2, B4GALNT3, SAMSN1, BRAF, ATR, ABCD1, GPS1, TMEM223, ELAVL1, RORC, THADA, GNPTG, GCSAML, HARS2, HNRNPH3, DNAJC27, HMOX2, STOML1, RINL, HS6ST1, IRF2BP1, SLC25A16, NAA10, UPF2, C1orf52, FUT7, TXNRD2, SNX13, MTMR3, BBS2, MT1X, HNRNPA1, NSDHL, GRAMD4, COG1, EFNB1, LILRA1, NFATC2IP, ZNF8, CCNL1, SRRD, ICAM3, BOLA2B, RASA2, C19orf47, MAF1, RBM39, OGT, CX3CR1, MYO1F, GPN3, MRPS28, USP7, MED20, RAB3GAP2, FRYL, KAT7, LMAN2L, ASB8, TBC1D22A, ZBED1, PARP8, TP53BP2, PRMT3, HAGH, HEATR6, ZBTB43, ABL2, TIMCC, CFAP298, SFPQ, YIPF2, KLF2, HS3ST3A1, PKMYT1, ARHGAP21, PMVK, PRR5, ZNF483, STRAP, CHMP4A, PKN2, CYB5B, XPNPEP1, CLPTM1L, UGDH, TMEM183A, SOWAHD, NAA25, TPRA1, CYP24A1, GNA11, PTPA, MRPL41, CNOT2, POGZ, DNAJC2, NACC1, SRRM1, TMX2, TRAF6, CBLB, DHX36, TAF12, TPP2, UBTD1, IDH2, PAFAH1B3, CYSLTR1, PSMG3, SRP68, AARSD1, CCDC85B, CNOT1, CYB561A3, ZC3H15, PSMC4, SNAPC2, XPNPEP3, ARV1, NPIPA1, NBL1, PHF10, BROX, ZNF358, YOD1, CCDC61, BANF1, CSF1R, SENP5, DOK1, MED14, BAZ2B, ALG10B, MNDA, TTLL12, ZFC3H1, MTRF1, PPCDC, ACO2, KPNB1, PTPRN2, ZNF337, IL31RA, MAP4K4, DDX39B, EEFSEC, PANK4, ZNF469, HOXB4, TIMM13, CHMP6, RNF103, CDT1, SLC16A3, LRRC14, ORAI1, MGMT, KLHDC2, SPSB1, PRPF3, SF3B1, SDHAF4, MSL3, ACADM, RNPEPL1, SCAF8, GIMAP4, RNF40, C19orf25, LSP1, RHOBTB1, SURF2, CHST2, COQ9, PRMT5, SLC19A1, MRTFA, GIT1, MED6, ZNFX1, BAIAP2, CCDC14, CORO1B, AFF1, WBP11, TMEM229B, SLC43A3, USPL1, MVK, SCRIB, FES, PSMD6, GNE, ARRDC4, SDF2L1, MBD3, FAM13A, CTBP2, TBC1D15, MED29, NBPF12, PARD6A, PFDN6, CBLL1, RNF31, HSPBP1, NAALADL1, FBXO32, EXOSC9, HPCAL1, PARP6, NCOA3, RPUSD1, NSL1, TRAPPC2, RGS19, AKR1B1, ASGR1, APOBEC3G, ZBTB24, LMNB2, CEBPZ, PLCL1, FBXO21, C1orf50, RMP64, RBBP6, STX17, PSMD11, PLD4, PMPCB, LRRC45, MXD4, CYB561D2, ZNF417, QRICH1, NPDC1, PSEN2, ASB7, UFD1, WNT16, PLEKHM3, ELK4, MCRS1, SLC43A2, CHD8, RAC2, QNG1, LPXN, PPP1R10, AP1M1, CAND1, APEX2, RBM26, CD300A, LETMD1, MT-ATP8, CTDSP1, RAPGEF2, NCBP1, PHF8, EZH1, CCDC191, SACK1G, APOBEC3C, PRPF38B, PHB1, HEATR1, POFUT1, WHAMM, MCRIP1, TRIM33, DRAP1, TTC5, ANAPC4, LIPE, UQCR10, RSF1, MED13, BPTF, VPS33B, BRWD3, PYCR3, IRF2, DUSP23, MRPL15, DSTYK, KBTBD2, RASA1, RFC2, HBB, SCAND1, SLC1A5, CEBPE, PUM1, NCOA2, AMACR, EIPR1, AK2, NMT1, ZBTB7B, DDHD1, ANKRD28, HNRNPL, CHMP1A, OLIG1, SIRAL1, ZNF207, EPHB3, ACTN4, GIMAP1, MYO18B, HMGCL, ARHGAP22, PARP1, FHIP2A, TSC22D4, RITA1, FBXO3, ISCU, AAK1, FLYWCH2, BLVRB, PCYT1A, HLA-F, GYS1, ASH2L, EBLN2, ZMAT5, CXCR6, PKN1, LYL1, CCDC93, PNISR, PRDX2, AP3B2, ARHGEF12, LY6G5B, TOR1AIP2, ATP2A2, DHX15, DPM3, DENND4A, UBN1, MKS1, PKD1L3, ABCC2, PYCARD, STK40, PAN3, BACC1, EPS8L2, H1-4, C8orf82, CETN3, DHCR24, CPSF1, VTI1A, ASCC3, OCIAD1, INIP, DICER1, TSSC4, GNAI2, GATD1, SIPA1L1, SEMA4B, COA3, COG4, PPP6R3, TNFRSF1A, MINDY3, NDUFAF5, ARMC8, FBXO38, ECHS1, EIF2AK3, FAM133B, GSAP, FASTKD2, ASXL1, GNRH1, DNAJA2, ANTKMT, TFCP2L1, ENDOG, GAPVD1, DTD2, RGS3, RFXANK, EMC2, DCXR, GPR108, TRIOBP, ZXDC, TMEM222, RAF1, NME3, SAMD8, HRAS, HNRNPA3, XRN1, IST1, LATS1, PDK2, KLF7, USP24, PRPF40A, MIEF1, ADAM8, YY1, BCL2L13, ZBTB5, PCYT2, NUP98, ZNF12, CCNT1, RNF187, ROPN1L, MPHOSPH10, SBF1, S1PR4, FKBP8, HNRNPU, SLC5A6, COA5, NUP133, PPP2R1A, RFT1, AFG3L2, MINPP1, ARID3A, SMCO4, CARD6, TMEM102, PTBP1, USP14, CNOT9, ATP6V1H, DPM2, RFX3, TNRC6A, PNPO, STRADA, CENPQ, LLGL1, TMA16, DCTN6, TNKS, MOSPD3, GPSM1, GAREM2, VCPIP1, POLL, USP9X, PCGF5, ZKSCAN2, NINJ2, CPLANE2, IRF9, NDUFV2, BAZ2A, MXI1, ALKBH6, AP1G1, GPBP1, UBE2V1, ZNF646, ERG28, LUC7L3, G6PC3, MCM3, UQCR11, PRSS36, HAGHL, PRADC1, CSK, SMG7, ZMYND8, ICE1, FSCN1, TAF1, PGAP6, VPS39, ZMAT1, SLC25A19, TRUB2, GOLGB1, NDUFAF1, MAGED2, RPL26L1, ZFP37, SYNGR2, WDR18, NAF1, CLK4, ARHGEF2, ERMN, TRA2A, TADA1, CBX8, MRPS18A, PET100, KRR1, CA1, ADCK2, LCOR, RWDD2B, SMIM30, BSG, ARID2, MRPS26, DOLPP1, ADORA2A, MTCP1, LRIF1, PUF60, ERVK3-1, TNFAIP6, CFH, ZNF326, IKZF5, COPB1, NSD3, ARL11, HCK, TVP23C, TNFRSF8, FKBP7, CAPRIN2, MRPL54, PGP, NUP107, HDAC8, SPTSSB, DYNLL1, ATF7, MAN2B2, DDX17, CLN6, ITPKC, PACSIN1, CYREN, HBP1, TMEM41A, NLRP6, DEXI, NADK, GSTP1, TMEM205, AAMP, DNAAF2, SELPLG, TSNARE1, ZNF317, RUVBL1, RUFY3, SSH2, EVA1B, SUPT6H, CDIP1, GIGYF2, KDM1A, FOXJ3, SMURF1, H1-10, PTBP2, SGTB, EIF6, B4GALT4, BAD, TAF11, CD79B, EED, EIF1B, PCLAF, PSMB9, IL20RB, LTK, TWF2, EXOSC10, RPA2, GBF1, TSPO, NCKAP5L, COIL, RECQL, CDK5RAP2, DVL1, RPL36, AREL1, FAF2, COPE, MID1IP1, RNF114, DKC1, TCAF2, KRTCAP2, BRD3OS, PCNA, ABHD14A, TMEM131L, WDFY2, RBM48, C3orf62, CDC42EP1, GJC2, THOC1, RINT1, ZNF484, CCR5, SDHAF1, JMJD4, ZKSCAN8, FAM76B, POLR2L, LXN, GATB, NOC4L, MRPL57, C1orf174, RPS28, USP48, SETD2, BLTP1, APBB2, CHCHD10, LPIN2, TRPV2, DCAF8, NAA35, ZSWIM5, RAE1, HNRNPH1, USP9Y, UNC93B1, SNAPIN, CISD3, FLI1, KDM2A, FAHD1, GALE, MAP2K2, SCAF4, MED18, MRPS34, FAAP100, RPP25L, SRSF2, MARK2, RPRD1B, SF1, DDX42, ZNF710, PRPF39, PDHB, SMARCAL1, TAF2, PDS5B, CCDC102A, IQCE, SLC25A3, ESRRA, CEP95, USF3, MDH2, ECH1, TNRC6B, SMCR8, PIAS2, NKRF, DLG1, PAQR8, ARMC5, ANKLE2, PPIL4, ACOT13, ATP5F1D, CEP350, TTC9C, ARMC6, ARFRP1, CFAP45, ZNF74, MTURN, TUBG1, MGAT1, LUC7L2, ARMC7, RENBP, CRYZL1, LMTK1, CTBP1, MKLN1, TECR, H2AX, PPP1R12A, BOP1, MED16, RPRD1A, CASC3, SEC24B, MVB12A, CCDC97, ZSCAN32, PARS2, UBAP1L, VKORC1, ERCC6, MBD5, ICAM2, HDGFL2, BMAL1, NAA16, GORAB, ASF1B, ARFGEF2, UPK3A, DOT1L, PHIP, CSTB, AP3M2, NUBP2, PPP1R26, FLOT2, ZSCAN25, CHCHD5, FGD2, DAB2IP, KDM4B, UTP4, MRPS11, AKT1, MBNL1, PSMD7, PPP1R3B, RAB4B, TMEM187, GTF3C4, PARP15, ADAM15, ZBTB26, ANXA6, NUP54, POU2F1, ZNF672, POLD3, KPNA1, KCTD5, ZNF613, POLR3F, UBL7, KAT6B, TAPBPL, CHST14, VSIR, CEBPG, LRRC37B, LYPLA2, ZNF587B, KPNA5, C11orf24, ZNF213, RIOK3, ADRM1, SLC35A4, CACUL1, RLF, HES6, DNAJB6, ZNF700, ANKRD10, UBR2, SPNS1, ACP2, EPB41L4A, PLXNB2, RAB10, PLD3, DOK2, TNFSF12, COMT, SCML1, LSM10, RPA3, VCPKMT, SMARCD1, ZNF639, CCDC142, FBXL15, ZNF688, TRAPPC6A, TCP11L2, SLC11A2, MRPL28, CHD1, USP47, ZNF653, SEMA6B, PYGO2, GIN1, ANKHD1, NUP155, APOBR, KRABD4, SPRYD3, MT1F, OPLAH, AP3D1, CCAR1, CISD1, CD47, SLC10A3, BTBD2, ZBTB11, SPSB2, ZFR2, FAM120C, SLC52A2, ARHGAP27, SLC4A2, GGNBP2, ALKBH7, MPST, GALK1, RAB11FIP2, GATD3, USP30, METTL6, NMNAT1, PNN, COTL1, CCR3, FBLN2, TMCO4, PFKP, WTAP, B3GALT6, MRPL23, NOL11, MGAT4A, CCM2, PCMT1, CIRSR, USP12, IGSF6, ZCCHC4, METTL25B, ARL2, TYW5, FAM8A1, ZW10, USP5, TSR1, FYB1, C17orf100, WDR36, MLST8, GSDMB, AJM1, DGCR6L, ACLY, PRPSAP2, ATP11C, PALS1, ZNF197, ZNF451, LRP3, PLVAP, INF2, RAD54L2, ZNF292, WRN, TRIM8, SNAP47, CTDP1, TTLL3, PODXL2, UBE2J2, SNIP1, ASH1L, UBR1, PDCD4, SNW1, SLC66A2, ZNF655, TPR, PSMD12, PPTC7, TNIK, PPP4R3A, USP38, RUVBL2, RSKR, KCNAB3, RHOC, NSD1, MRPL43, HDAC5, FAM43A, HNRNPF, DDIAS, MKRN1, LSM2, DYNLT1, FCHO2, PHF23, ZNF605, GPKOW, B3GNT9, OPA3, TMEM39A, RALY, SLC29A4, ANKHD1-EIF4EBP3, EHD1, POR, RNF38, SLC2A8, DDX5, CYLD, SMCHD1, EMILIN1, SGO2, SP3, HSCB, ZDHHC12, UQCC3, HSF1, SIT1, MKKS, SREK1, DCAF7, SEC31B, RFC1, ERO1B, CCDC68, CD8B2, SFXN1, TRMO, SEC22C, TIPE2, POLR2F, TADA3, ZNF628, ZGRF1, CDK16, CDK8, ECI1, KANSL3, CHRNA10, TOR4A, OGFOD3, GNB2, GON7, RABGGTB, CLIP1, FUS, PIAS1, CPTP, CEP85L, NAPB, ABI3, CHD7, MED17, TRAPPC3, RPUSD3, SAPCD1, KDM3B, SLC20A1, CCDC28B, PCCB, NR2C1, ZNF562, TENT4B, PWP2, FKBP11, MON1A, TMEM41B, SLC29A1, AIMP1, TENT4A, AGFG2, TTBK2, ZMYM2, PEX16, DDX47, TTLL7, TSSK4, USP8, MACROH2A2, GSK3A, SIX5, CUL5, CDK2, PIP4P1, HPS6, TMEM101, PCNX1, AP3S2, HGH1, RELCH, ANKFY1, DCAF12, STAT4, DMTF1, NUDT18, NUP153, SLC29A3, TUT4, EIF1AD, TRIM68, CHMP1B, SAR1A, ABHD8, UCN, KLF3, CCDC22, CELF2, RTCA, KCTD21, UTP15, NOL4L, ZNRD2, RRN3, OCEL1, TSC1, CARD9, EDRF1, DLST, ALG1, EWSR1, GSDME, ILKAP, B3GNT8, METTL13, TPH1, DAPK3, SMARCB1, UBAP2L, TOMM5, RMC1, CDYL2, SLC8A3, XYLT2, ZKSCAN7, CSDE1, SMIM29, PRP4K, LRRC41, SCAMP2, EBNA1BP2, SNRPA1, TCERG1, ARHGEF10L, HSPA9, BOK, PAQR4, TACC1, SPN, ORAI3, BCLAF1, HS1BP3, SCO1, CELF1, TMED1, ALDH1B1, GSDMD, NME6, TMBIM4, ARHGAP8, RBM17, ZNF875, ENTPD4, CENPM, STIP1, SAC3D1, PGM3, HMGXB4, CIMAP3, JOSD2, HPF1, INTS6L, SH3TC2, RTP5, KLHL20, HIVEP1, XYLT1, SFT2D2, NCDN, IGF2R, DDX49, RABGAP1, YES1, ANGEL2, PRDM10, IGFBP4, HNRNPM, SLC38A12, BID, PLEKHJ1, ATF6B, PDIK1L, REL, TLR10, CEP19, ZNF296, SUN2, NELFB, PRKAB2, ZNF786, ZBTB39, PATL1, TTC1, DDX20, SDHAF3, FZD2, TRAF7, PRPF19, DIS3, DTX2, TARDBP, RGS14, SLC25A28, TBC1D10B, MAT2B, MRTFB, ATOSA, POLR2E, MPND, DYRK1B, ZNF410, SPAG9, MAP3K11, PRPF8, PTPN6, PLOD3, TMED4, PABPN1, MTX3, HSPA1A, RPP21, TACC3, TIAL1, AP1S1, SH2D3C, NHERF1, POLR3K, SCIMP, FAM91A1, AFMID, DYNC2H1, ZNF593, CDPF1, GHDC, DGCR2, SARAF, AGTRAP, KATNB1, MGA, NDUFB6, CHD3, CD14, TJP2, ALDH6A1, CS, ZFP64, ZNF665, CDIPT, KDM7A, NDUFA8, PDLIM2, SRSF4, LRRC40, UHRF2, SLC25A30, LIMS2, NUFIP2, PWWP2B, MRPS6, KCTD2, CEP43, TMEM109, SLC25A1, CROCC2, ASPSCR1, GRK6, PROSER1, PSME4, ATP2B1, MAP4K5, MCOLN3, COMTD1, C14orf119, PEPD, MARK3, DDX52, PRPSAP1, TIMMDC1, MAEA, TMEM150B, NLRX1, ANKRD13D, KDM5D, APOL6, RNF115, FBXO7, GRN, MRPL32, ASMTL, UFSP2, TRIM39, SETD5, NDUFB7, SLC25A22, DDAH2, PHF3, CDC34, TMEM120A, TTYH2, ECSIT, PHF21A, JMY, ALS2, RALBP1, PRKCQ, ZC3H7A, ZDHHC23, FKTN, ARAP1, PDCD1, LAIR1, RNF19A, CD300C, SHISA5, TSEN34, M6PR, FARSA, THAP8, FRMD8, ANAPC11, VPS33A, KIF18B, POP7, ZNF526, AKR7A2, PPM1A, PARP10, MRPL18, RARS1, PRPF6, MICOS10, TXNDC12, DPY30, MIS18A, ZCCHC24, MED11, SLC16A13, FAM89B, ISG15, COQ8B, RBM42, PCK2, RPP40, SENP3, RBM34, JPT1, VASP, SDF4, KIAA0930, ATP13A2, IRF7, AKAP9, UBXN7, ZRANB2, DCP1A, FOXK2, FUBP1, FNDC3A, GTF2E1, PAXBP1, TMF1, INTS12, TPRN, LIN52, RPAIN, LANCL3, GOLPH3L, G6PD, EMC8, YTHDC2, AURKAIP1, GBP2, SMN1, TIMM17A, ESPNL, COA4, FBXO11, RBMXL1, RPS6KA1, PPM1B, TBL3, PUSL1, KPNA6, ASL, MED23, UNC45A, DCAF16, SLC38A10, ZNF787, BTAF1, TIGD5, PPP1CA, RSRC2, THUMPD3, ZNF282, SRSF11, TAF10, DBF4, FBXW7, MRPL27, SMUG1, RPP25, POLR1G, TFEB, RALGAPA1, ZNF26, ELF2, DDX19A, ING4, AHSA1, DHX9, ZNF136, BCL7C, HYAL2, INO80D, KDM5B, GOLGA8B, DLK2, MAK16, PELI1, ITPK1, TRAPPC10, MPLKIP, ZNF706, RNH1, EEF1AKMT4, ZNF18, CTSG, SEC61A2, SLU7, NUDCD1, FBXW5, CORO1A, RNMT, SUPV3L1, AQR, THEM6, CLIC3, UBXN4, KLHL24, PEX13, JMJD1C, PAN2, ANKRD22, WBP1L, SLX9, KIFC1, BORCS6, ROMO1, HYPK, RIN3, ICAM4, SLC27A4, CPLX1, RAI1, CNIH2, UTP20, BCAP31, ISOC2, ALDH4A1, SON, BCLAF3, ZNF3, NOL9, DHRS9, NUDT1, RTL8C, LCK, GADD45GIP1, TSPAN31, SKA2, BBC3, ZNF696, SLC25A13, MTR, USP16, SEC24C, WDR48, ECPAS, METTL5, MESD, B3GALT4, SIGMAR1, TMEM214, IMPG2, PFKFB2, PAOX, SP140L, TTYH3, ANKRD17, ZNF841, XPO7, GOT1, RAB40C, PHRF1, SGTA, BRWD1, PRKAA1, LRRC3, IL27RA, NR1D2, AHDC1, ARIH1, KEAP1, ALG11, LGALS1, SLC25A25, ITGB2, TMEM208, ZNF736, OTUD4, DNAL4, HIKESHI, LTV1, ZBTB3, CUL3, RBPJ, DYNC1LI2, FNIP1, MRPL34, LACTB2, HIPK1, NKAP, HCAR2, ST3GAL2, CEMIP2, CPSF2, SLC25A11, MIER1, CAPN1, OGDH, STK32C, RNF5, FBXL14, PNMA1, TMEM216, KLHDC3, NECAP1, ILF2, GSPT1, CCNT2, PIGP, PSMA6, MBIP, OSER1, KIAA2013, BRD7, GNB1L, ZBTB46, PREB, FNDC10, DHRS7B, RPS17, AQP3, MRPL51, ZNF121, REV1, PFKL, OTULIN, LAMTOR2, CHST15, POLR3G, TMEM115, LSM14B, TP53, EDF1, RNASEL, SECISBP2L, OSBP, PGBD2, UBE2T, EAF2, ALG9, SSNA1, SAP130, NONO, ZNF211, CHRNB1, SEPSECS, SECISBP2, BECN1, AFF4, FRMD3, MRPL9, GNL3, NOP58, CD82, UNC13D, ZXDB, NTHL1, SMARCE1, CUEDC2, C5orf24, WDR26, FYRD1, PINK1, LAT2, SENP2, NUP62, BATF, RGPD2, INTS15, RBM4, DCAF1, SPHK2, JPT2, GLYR1, TNS1, AUTS2, LAGE3, MDM4, CD27, DAG1, TXN2, YIF1A, MAP4K3, STIM2, TMT1A, CHLSN, RBM25, EVI5L, CDK17, ATG101, OLFM2, RPL17, RBSN, ELOB, UBR3, BCL2L12, CYBC1, RAB14, VPS72, KIF27, SHMT2, MED13L, OPRL1, YLPM1, CASP6, ZER1, RNF10, PSMB10, DNAJC19, CDK12, EDA, STK11, OGA, PHETA1, CDK5RAP3, LRCH1, RIMBP3, RDH14, ZNF668, TXNIP, ATG14, ARHGAP12, TMEM140, TASOR2, CALHM2, CYC1, EIF4A1, WDR43, LRIG2, HEATR5B, POLR1C, TLN2, CDS2, ARMCX4, CDC42SE1, C12orf43, MRPS12, GBP5, TMEM129, ADAP1, KNTC1, SRSF10, MBTD1, NDST2, NCBP3, CRBN, TP53INP1, CLASP1, KLF10, ZNF275, MFNG, NPIPB11, PHC3, CNN2, LRP10, PPM1F, MARCHF6, ADAT2, ARHGAP30, CHPF2, PSMC6, SLC35B3, PYROXD1, RYR1, CWF19L1, CCDC194, TRERF1, YTHDC1, CCDC121, RNF125, ZNF2, ZNF432, CERK, RALGAPB, DNAJB14, TMEM250, DCTPP1, USP42, ZNF524, CD200R1, PYM1, FAM174C, DAXX, SLC33A2, AGPAT2, OAS1, GAS2L3, TNS4, CHD2, NT5C, MTG2, KHNYN, EML4, TOLLIP, PRDX5, DOCK2, NIPBL, TRMT112, ISCA1, SFMBT1, RXRA, PTCD3, MMADHC, EIF4EBP1, AHRR, PDE8A, FNBP4, CCNJ, PABIR2, BPNT1, DTYMK, MCM5, DHX8, NHLRC4, RNPC3, ZNRF1, TOR2A, DDX24, PGAM5, IL2RB, HECTD1, TRIM38, JUNB, PDXK, SUPT7L, AGAP2, TSR3, ANKRA2, CASP8, LIME1, HMBOX1, SELENOP, LRRC61, ASAP2, TBCD, LPP, CHID1, SLC25A36, TCEAL1
